Paper: PMC5042406 (part 2 of 5)
Source: Rummagene, which extracts columns of genes from supplementary tables. Genes are given as human symbols even where the study used another organism, and not in the table's order.

Column: pone.0163318.s003.xlsx-Day_2_DEX_DEGs_Complete_List-Unnamed_1
Genes (2229): AACS, AADAC, AARS1, AASS, ABAT, ABCA10, ABCA7, ABCA8, ABCA9, ABCC2, ABCC9, ABCD2, ABHD8, ABL1, ABLIM2, ABLIM3, ABTB3, ACACB, ACADS, ACAN, ACAT2, ACE2, ACER2, ACER3, ACKR2, ACKR3, ACKR4, ACOT1, ACOT2, ACOT4, ACRBP, ACSF2, ACSL1, ACSL5, ACSM5, ACSS1, ACSS2, ACSS3, ACTB, ACTC1, ACTG2, ACTL10, ACTN3, ACVR2B, ACVRL1, ADAM12, ADAM22, ADAM23, ADAMTS1, ADAMTS10, ADAMTS14, ADAMTS2, ADAMTS4, ADAMTS5, ADAMTS6, ADAMTS9, ADAP1, ADAT2, ADCK2, ADCY2, ADCY4, ADCY7, ADGRB2, ADGRD1, ADGRF5, ADGRG1, ADGRG6, ADGRL1, ADH1A, ADH1B, ADHFE1, ADI1, ADIPOQ, ADIRF, ADM2, ADORA1, ADORA2B, ADRA1B, ADRA2A, ADRA2B, ADRA2C, AFAP1, AFAP1L1, AFF2, AGFG2, AGT, AGTR1, AHR, AIFM1, AIFM3, AJUBA, AK4, AK5, AKAP1, AKR1B1, AKR1C1, AKR1C2, AKR1C3, ALDH16A1, ALDH1A1, ALDH1A2, ALDH1L1, ALDH1L2, ALDH3B1, ALDH4A1, ALDH6A1, ALDH8A1, ALG6, ALKBH8, ALPL, AMIGO2, AMOT, AMPH, AMZ1, ANGPT1, ANGPT2, ANGPT4, ANGPTL1, ANGPTL2, ANGPTL4, ANK2, ANKEF1, ANKFN1, ANKRD11, ANKRD29, ANKRD33B, ANKRD34A, ANKRD35, ANKRD37, ANKRD9, ANKZF1, ANLN, ANO4, ANO7, ANOS1, ANPEP, ANTXR2, ANXA3, ANXA6, AOC2, AOC3, AP3B2, APBA2, APCDD1, APCDD1L, APLN, APLP1, APOB, APOBEC3D, APOD, APOE, APOL2, APOL3, APPL2, AQP1, AQP3, AQP7, AR, ARAP3, ARHGAP10, ARHGAP18, ARHGAP20, ARHGAP26, ARHGAP28, ARHGAP32, ARHGAP33, ARHGAP4, ARHGAP6, ARHGDIB, ARHGEF2, ARHGEF26, ARHGEF3, ARHGEF9, ARID5A, ARK2C, ARL4C, ARL5B, ARL6IP5, ARMC8, ARRB1, ARRDC3, ARSI, ARSL, ASAH2B, ASB1, ASF1B, ASNS, ASPA, ASPHD1, ASPHD2, ASPM, ASS1, ATF4, ATF5, ATG4A, ATG9B, ATP23, ATP2A3, ATP6V1B2, ATP6V1E2, ATP7A, ATP8B1, ATP8B4, ATP9A, ATXN1, ATXN7L2, AURKA, AURKB, AVPI1, AXL, AZIN2, B4GALNT4, B4GALT1, BACH1, BACH2, BAG2, BCAT1, BCAT2, BCHE, BCL2, BCL2L1, BCL3, BCL6, BCL7A, BDH1, BDKRB1, BDKRB2, BDNF, BEND7, BEX3, BHLHE40, BICC1, BIN1, BIRC5, BLTP3A, BMF, BMP4, BMP6, BMPER, BNC2, BNIP3, BORA, BPIFB4, BRCA2, BRINP1, BRPF3, BRSK1, BTBD19, BTN3A2, BUB1, BUB1B, C10orf90, C12orf60, C12orf75, C14orf132, C17orf100, C17orf107, C17orf58, C18orf32, C19orf38, C1GALT1, C1GALT1C1, C1QTNF1, C1orf198, C1orf21, C1orf226, C2CD2, C4orf33, C5, C7, C8orf88, C9orf40, C9orf50, CA5B, CA9, CABLES2, CABYR, CACHD1, CACNA2D2, CACNB4, CADM4, CADPS, CALM1, CAMK1, CAMK4, CAMKK1, CAMKMT, CAMTA1, CAP2, CARD6, CARHSP1, CARS1, CAT, CAV1, CAV2, CAVIN2, CAVIN3, CAVIN4, CBARP, CBLN3, CBX2, CC2D2A, CCBE1, CCDC107, CCDC138, CCDC14, CCDC170, CCDC171, CCDC180, CCDC30, CCDC40, CCDC69, CCDC74A, CCDC74B, CCDC78, CCDC80, CCDC85A, CCDC85B, CCDC88A, CCL11, CCL2, CCL28, CCN4, CCN5, CCNA2, CCNB1, CCNB2, CCPG1, CCSAP, CD14, CD163, CD1D, CD302, CD34, CD36, CD55, CD70, CD82, CDC20, CDC42EP3, CDC42EP4, CDC45, CDCA7, CDCA8, CDH11, CDH2, CDH24, CDHR3, CDIN1, CDK1, CDK14, CDKN1A, CDKN1C, CDO1, CDT1, CDYL2, CEACAM19, CEBPG, CEND1, CENPE, CENPF, CENPW, CEP112, CEP55, CEP70, CERS6, CES1, CES4A, CFAP119, CFAP44, CFAP53, CFAP96, CFB, CFHR1, CFI, CFL2, CFLAR, CH25H, CHAC1, CHAC2, CHCHD10, CHCHD7, CHDH, CHI3L2, CHIC2, CHL1, CHML, CHN1, CHRD, CHRDL1, CHRDL2, CHST15, CHST2, CHST3, CHST7, CHSY1, CHSY3, CIART, CIB2, CIBAR2, CIDEC, CILP, CILP2, CIMAP1B, CIP2A, CISD3, CIT, CKAP2L, CKB, CLCF1, CLCN4, CLDN7, CLGN, CLIC3, CLIC6, CLIP1, CLK4, CLMB, CLMN, CLSTN2, CLSTN3, CLTCL1, CLYBL, CMKLR2, CMPK2, CNKSR2, CNR1, CNTFR, CNTN3, CNTNAP4, CNTRL, COBLL1, COL11A1, COL14A1, COL15A1, COL16A1, COL1A1, COL1A2, COL2A1, COL3A1, COL4A1, COL4A2, COL4A4, COL4A5, COL5A1, COL5A2, COL7A1, COL8A1, COLEC11, COLEC12, COLQ, COPS8, COQ3, CORIN, CORO1B, CORO1C, CORO2B, CORO6, COX19, COX7A1, COX7B, COXFA4L2, CPA4, CPAMD8, CPE, CPED1, CPM, CPNE7, CPXM1, CPXM2, CPZ, CRABP2, CRACD, CREB3L1, CREB5, CRELD1, CRY2, CRYAB, CRYL1, CS, CSAD, CSF1, CSPG4, CSRNP1, CSRP2, CSTA, CTSC, CTSK, CTTNBP2, CTTNBP2NL, CTXN1, CUL4B, CUTC, CX3CL1, CXCL12, CXCL16, CXCL6, CYB5A, CYFIP2, CYP19A1, CYP24A1, CYP7B1, CYSRT1, CYTH2, CYTH3, DAAM1, DAAM2, DAB2, DAB2IP, DACT1, DAPK1, DBI, DBP, DCAF11, DCAF12L2, DCBLD1, DCHS1, DCHS2, DCLK1, DCPS, DCUN1D3, DCXR, DDAH1, DDIAS, DDIT3, DDIT4, DDIT4L, DDX10, DENND1B, DENND3, DENND5B, DENND6B, DEPP1, DGAT2, DGCR6, DGKH, DGLUCY, DHCR24, DHRS12, DHRS13, DHTKD1, DHX32, DHX40, DIAPH1, DIAPH2, DIRAS3, DIXDC1, DKK1, DLAT, DLG3, DLGAP1, DLX3, DLX5, DMD, DMGDH, DMRT2, DNAJB4, DNAJC12, DNAJC6, DNER, DNM1, DNMBP, DOCK10, DOK3, DOLPP1, DPEP1, DPM3, DPP3, DPP4, DPYSL3, DPYSL4, DRAM1, DRC10, DRC3, DSTN, DTNB, DTWD1, DTX1, DUSP1, DUSP2, DUSP23, DUSP6, DXO, DYNC1I1, DYRK2, DZIP1L, E2F7, EBF1, EBF4, EBP, ECEL1, ECM2, ECT2, EDA, EDA2R, EDEM2, EDN1, EDNRA, EDNRB, EEIG1, EEPD1, EFCAB11, EFEMP1, EFHC1, EFNB1, EGFL6, EGFL7, EGLN1, EGR2, EHHADH, EIF4A2, EIF4EBP1, EIF4EBP3, ELAPOR2, ELF1, ELFN1, ELL, ELMO3, ELN, ELOVL3, ELOVL5, ELOVL6, EML2, EML6, EMP1, ENAH, ENDOD1, ENO1, ENO2, ENOX1, ENOX2, ENPP1, ENPP2, ENPP4, ENPP5, EPB41, EPHA2, EPHB1, EPHB2, EPHB3, EPHB4, EPHB6, EPN2, EPS8, EPS8L1, EPS8L2, EPSTI1, ERAP2, ERG, ERG28, ERN1, ERRFI1, ERV3-1, ESPL1, ESRRA, ETFA, ETFB, ETV1, ETV2, EVA1A, EYA2, EYA4, EZH1, FABP3, FABP4, FABP5, FADS1, FADS2, FADS3, FAHD2B, FAIM, FAIM2, FAM107A, FAM107B, FAM110B, FAM149A, FAM162A, FAM167A, FAM171A2, FAM174B, FAM20A, FAM217B, FAM227A, FAM227B, FAM228A, FAM229A, FAM241A, FAM89A, FANCC, FANCD2, FANK1, FASN, FASTKD1, FASTKD5, FAT4, FBLN7, FBN1, FBN2, FBXL3, FBXO25, FBXO36, FBXO4, FBXO44, FBXO5, FER1L6, FES, FEZ2, FGD4, FGD6, FGF18, FGF2, FGF9, FH, FHL2, FHOD1, FHOD3, FIBIN, FITM2, FJX1, FKBP5, FLNC, FLRT1, FLRT2, FLRT3, FLVCR2, FMN1, FMNL1, FMNL2, FMO2, FMO4, FMO5, FNDC1, FOS, FOXD1, FOXN2, FOXO1, FOXO3B, FOXO4, FOXP1, FOXQ1, FPR1, FRAS1, FRMD4A, FRMD4B, FRMPD1, FRMPD4, FRY, FRZB, FTCDNL1, FUT8, FZD2, FZD4, FZD5, FZD7, G0S2, GAB2, GABPB2, GABRA5, GABRE, GADD45G, GALNT11, GALNT12, GALNT13, GALNT15, GALNT17, GALNT18, GAPDH, GAS1, GAS2L3, GAS7, GASK1A, GATA6, GCAT, GCHFR, GCLC, GCNT1, GCSH, GDF10, GDF15, GDF6, GDNF, GDPD3, GEM, GFPT2, GFRA1, GGT5, GHR, GJA1, GJC2, GJD3, GK, GLA, GLDN, GLI1, GLI3, GLT8D2, GLUD2, GLUL, GM2A, GNAO1, GNB3, GNG2, GNPTAB, GOLGA8A, GOLGA8R, GPAM, GPAT2, GPATCH4, GPC2, GPC4, GPC6, GPD1, GPD1L, GPD2, GPR146, GPR150, GPR157, GPR158, GPR161, GPR63, GPSM3, GPT2, GPX3, GPX8, GRAMD2B, GREB1L, GRHL1, GRIA3, GRIK2, GRIN2D, GRK3, GRK5, GRPEL2, GSDMB, GSG1, GSN, GSTM3, GSTM4, GTF2IRD2B, GTPBP2, GTSE1, GXYLT2, GYG1, GYG2, GYPE, H1-0, H2AC11, H2AC6, H2AC7, H2AJ, H2BC12, H2BC5, H4C12, H4C8, HACD1, HACD2, HACD4, HADH, HAGHL, HAPLN3, HAS2, HASPIN, HAUS7, HAVCR2, HBEGF, HCAR1, HCLS1, HDAC5, HEG1, HERC3, HERPUD1, HES1, HEYL, HGF, HHAT, HIF1A, HIGD1A, HILPDA, HINT3, HIPK2, HIRIP3, HIVEP2, HIVEP3, HLA-DMA, HMBOX1, HMCN1, HMGCS1, HMGN3, HMMR, HMOX1, HMOX2, HNMT, HOMER1, HOMER2, HOXA1, HOXA3, HOXB3, HOXC13, HOXC4, HOXC5, HPDL, HPS5, HPSE, HR, HRCT1, HRH1, HS3ST1, HS3ST2, HS3ST3B1, HSD11B1, HSD17B4, HSD17B6, HSD17B7, HSD17B8, HSPA13, HSPA2, HSPB1, HSPB2, HSPB6, HSPB7, HTR2A, HTRA3, HUNK, HYI, IARS1, ICAM2, ID2, IDH2, IDI1, IER3, IER5L, IFI27L1, IFI35, IFI44L, IFIH1, IFRD1, IFT22, IFT88, IGF1, IGF1R, IGF2, IGFBP2, IGSF3, IKBKE, IKZF2, IL11, IL15RA, IL16, IL17RC, IL17RE, IL1R1, IL1RAP, IL20RB, IL21R, IL33, IL33R, IL36R, IL4R, IL6, IL6R, IL7, INA, INAFM2, ING2, INHBB, INHBE, INMT, INPP4B, INSYN2A, INSYN2B, INTS10, IPMK, IQCJ-SCHIP1, IQCN, IQGAP3, IRAG1, IRAK1BP1, IRAK2, IRAK3, IRF1, IRF7, IRS2, ISG15, ISG20, ISM1, ISYNA1, ITGA11, ITGA4, ITGA6, ITGA7, ITGB3BP, ITGB4, ITIH3, ITIH5, ITPK1, ITPR1, ITSN1, JADE1, JAG1, JAK2, JAM2, JMY, JPH2, JUNB, KALRN, KANK2, KANSL1L, KAZALD1, KAZN, KCNC3, KCND1, KCND2, KCND3, KCNE3, KCNE4, KCNG1, KCNH1, KCNIP3, KCNJ15, KCNK15, KCNK2, KCNK3, KCNK6, KCNMA1, KCNMB4, KCNS2, KCTD10, KCTD16, KDM3A, KDM5B, KDM6B, KIAA0040, KIAA0586, KIAA1217, KIAA1549, KIAA1549L, KIAA1586, KIAA1958, KIF13B, KIF18B, KIF20A, KIF20B, KIF21A, KIF23, KIF26B, KIF27, KIF2C, KIF7, KIFC1, KIFC3, KIRREL3, KIT, KLB, KLC4, KLF10, KLF11, KLF13, KLF15, KLF4, KLF6, KLHDC7B, KLHL17, KLHL23, KLHL26, KLHL5, KRT18, KRT7, KRT8, KRT81, KSR1, L2HGDH, LACC1, LAMA1, LAMA3, LAMB1, LAMB2, LANCL2, LARP6, LASP1, LBH, LBP, LCNL1, LDB3, LDHD, LEP, LGALS12, LGI2, LGI4, LGR4, LIF, LIMA1, LIMS1, LIN52, LIN7A, LIN7B, LIPC, LIPE, LIPG, LIPM, LMNB1, LMO3, LMO4, LMO7, LMOD1, LNPEP, LONP1, LOXL2, LOXL3, LPCAT2, LPCAT3, LPIN1, LPL, LRCH2, LRP1, LRP8, LRRC15, LRRC17, LRRC32, LRRC34, LRRC37A3, LRRC4, LRRC73, LRRC75B, LRRC8B, LRRCC1, LRRN3, LRTOMT, LSP1, LTB4R2, LTBP2, LURAP1, LURAP1L, LXN, LY6G5C, LYVE1, LZTFL1, LZTS1, MACIR, MAF, MAGED2, MAMDC4, MANSC1, MAOA, MAOB, MAP1B, MAP1LC3C, MAP2, MAP2K6, MAP3K1, MAP3K5, MAP3K8, MAP7D3, MAPK11, MAPK13, MAPK7, MAPK8IP1, MARCHF3, MARK1, MASP1, MAST4, MB21D2, MBOAT7, MBTD1, MCAM, MCCC1, MCF2L, MCM7, MCTP1, MDK, ME3, MEF2C, MEGF6, MEOX2, MEST, METRNL, MFAP2, MFAP4, MGLL, MGST1, MICAL2, MICU3, MINAR1, MINDY1, MITF, MKI67, MKX, MLKL, MLPH, MLXIPL, MMAB, MMP11, MMP14, MMP15, MMP16, MMP2, MMP24, MMP3, MMS22L, MN1, MNMIP1, MOB3B, MOCOS, MORF4L2, MOV10L1, MPC1, MPLKIP, MPP3, MR1, MRAP, MRAS, MRM1, MRPL35, MSANTD3, MSC, MSMO1, MSRB3, MT1A, MT1E, MT1M, MT1X, MT2A, MTARC2, MTERF1, MTERF2, MTHFD1, MTHFD1L, MTHFD2, MTMR10, MTSS1, MTUS1, MTUS2, MUC1, MUSK, MX2, MXI1, MYCBP2, MYL12A, MYL6B, MYL9, MYLK, MYO15A, MYO18A, MYO1B, MYO1F, MYOCD, MYOM1, MYOM2, N4BP2, NAALADL2, NAB1, NALF1, NANOS3, NAPEPLD, NAPRT, NAV1, NAV2, NAV3, NBEA, NBEAL2, NBPF1, NBPF10, NBPF11, NCALD, NCAM2, NCAPG, NCOR2, NDC80, NDNF, NDRG2, NDUFAF4, NEDD4L, NEDD9, NEFH, NEFL, NEFM, NEK11, NEK7, NEMP2, NEURL1B, NEXN, NFASC, NFATC1, NFATC4, NFKBID, NGF, NGFR, NHLRC3, NHSL2, NHSL3, NID1, NID2, NIM1K, NINJ1, NIPAL2, NIPAL3, NKAIN1, NKD1, NKX3-2, NLGN1, NMB, NMI, NOAZFP, NOD1, NOG, NOL12, NOS3, NOVA1, NPAS2, NPIPA5, NPIPA7, NPIPB15, NPM3, NPR1, NPR3, NPY1R, NPY4R2, NR1D1, NR1D2, NR2F1, NR2F2, NR3C1, NR4A1, NRBF2, NRCAM, NREP, NRG1, NRP2, NRROS, NSD2, NSDHL, NSF, NSG1, NT5DC2, NT5DC3, NTM, NTN4, NTNG1, NTRK3, NUAK1, NUBPL, NUDT16, NUDT7, NUSAP1, NXN, NXPH4, NYNRIN, OAF, OAS1, OAS2, OAS3, OBSCN, OCIAD2, OGFOD2, OLAH, OLFM2, OLFML1, OLFML2A, ORC6, OSBPL1A, OSBPL3, OSGIN1, OSMR, OSR2, OSTF1, OTOF, OTUD1, OXCT1, P2RX6, P3H2, P4HA1, P4HA2, P4HA3, PABPC5, PACSIN2, PACSIN3, PAFAH1B3, PAG1, PALLD, PALM, PALM2AKAP2, PALMD, PAMR1, PANK1, PANO1, PANX2, PAPLN, PAPOLG, PAQR5, PARD3B, PARM1, PARP8, PARPBP, PBK, PC, PCDH1, PCDH12, PCDH7, PCDH9, PCDHAC2, PCDHGB7, PCED1B, PCK1, PCK2, PCMTD1, PCSK2, PCSK5, PCSK6, PCYOX1L, PCYT1A, PCYT2, PDE10A, PDE1B, PDE3B, PDE4C, PDE5A, PDE7B, PDGFA, PDGFRL, PDK1, PDK3, PDK4, PDLIM1, PDLIM5, PDP2, PDZD4, PEAR1, PEBP4, PECR, PEG10, PELI1, PELI2, PEMT, PENK, PER1, PER2, PER3, PET117, PEX11A, PFAS, PFKFB2, PFKFB4, PFKM, PFKP, PGGT1B, PGK1, PGM2, PGM2L1, PHF21A, PHGDH, PHLDA2, PHOSPHO2, PHYH, PI16, PIEZO2, PIGN, PIK3R1, PIK3R2, PIK3R3, PILRA, PIM1, PIMREG, PIP4P2, PIP5KL1, PISD, PITPNM3, PITX2, PKD1L2, PKIA, PKM, PKMYT1, PLA2G4A, PLA2G4C, PLAAT3, PLAT, PLAU, PLAUR, PLCXD1, PLEKHA2, PLEKHG1, PLEKHG2, PLEKHG4, PLEKHG6, PLIN1, PLIN2, PLIN4, PLK1, PLK3, PLOD2, PLPP1, PLPP2, PLXNA1, PLXNA4, PLXND1, PMAIP1, PMEL, PMEPA1, PMS2, PNMA8B, PNPLA2, PNPLA3, PNPO, POC1A, POC5, PODXL2, POLA2, POLN, POLR1F, POPDC2, POSTN, POTEE, POU6F1, PPARG, PPARGC1A, PPARGC1B, PPFIA4, PPL, PPM1B, PPM1K, PPM1L, PPM1N, PPP1R14A, PPP1R36, PPP1R3C, PPP2R1B, PPP2R5A, PRADC1, PRAG1, PRC1, PRDX6, PRELP, PREX1, PREX2, PRICKLE1, PRKAG2, PRKAR2B, PRKCH, PRKD1, PRKG1, PRKG2, PRL, PROB1, PROCR, PROK1, PROSER2, PRPH2, PRR15, PRR19, PRR29, PRRG1, PRRT3, PRSS12, PRSS27, PRSS53, PRTFDC1, PRTG, PRUNE2, PRX, PRXL2A, PSAT1, PSD, PSD3, PSG4, PSIP1, PSRC1, PTER, PTGDR, PTGER3, PTGES, PTGFRN, PTGIS, PTGS2, PTH1R, PTK2B, PTK7, PTP4A1, PTPDC1, PTPN13, PTPN18, PTPRE, PTPRF, PTPRG, PTPRH, PTPRN, PTPRN2, PTRH1, PTS, PTTG1, PTTG1IP, PURG, PUS7L, PVR, PXK, PXMP4, PYCR1, QPCTL, QPRT, RAB11FIP4, RAB27A, RAB33A, RAB33B, RAB36, RAB3B, RAB42, RAB43, RAB4B, RAC3, RACGAP1, RAD54L, RAET1G, RAI14, RAI2, RAMP2, RAPGEFL1, RARA, RARB, RARRES1, RARRES2, RASD1, RASD2, RASGRP1, RASGRP2, RASL10B, RASL11A, RASL11B, RASSF4, RASSF5, RBM14-RBM4, RBM47, RBMXL1, RBP4, RBPMS, RBPMS2, RCC2, RDH10, REEP2, REEP6, RELB, RELL1, REN, RENBP, REPS2, RETREG1, REV3L, RFLNB, RFTN1, RGCC, RGS11, RGS2, RHBDD2, RHCE, RHCG, RHOBTB2, RHOF, RHOJ, RHOU, RHPN2, RILP, RIMS1, RIMS3, RIN3, RIPK3, RNASEK, RNF122, RNF144B, RNF152, RNF157, RNF180, RNF2, RNF212, RNF24, ROBO1, ROCK2, ROGDI, ROM1, ROR1, RORA, RPS6KA1, RPS6KA6, RRAGB, RRAS, RRM2, RRP15, RRS1, RSPH9, RTN4RL1, RTN4RL2, RTP4, RUNX1, RUNX1T1, RUNX2, RWDD2A, RWDD4, RXRA, S100A10, S1PR1, SAA1, SACK1D, SACK1G, SALL2, SALL4, SAMD14, SAMHD1, SASH1, SAT1, SAXO4, SAXO6, SBSN, SBSPON, SCAI, SCAMP5, SCARA5, SCARF1, SCFD2, SCG2, SCMH1, SCN8A, SCRG1, SDC4, SDHAF4, SEC14L2, SEL1L3, SELENBP1, SELENOP, SEMA3C, SEMA3D, SEMA4D, SEMA5A, SEPTIN11, SEPTIN5, SEPTIN6, SERAC1, SERP2, SERPINB9, SERPINE1, SERPINE2, SERPINF1, SESN2, SFR1, SFRP1, SFRP2, SFRP4, SFXN2, SGCD, SGK1, SGO2, SGPL1, SH2B2, SH2B3, SH2D4A, SH3D19, SH3TC1, SHANK1, SHANK2, SHB, SHC1, SHC2, SHC3, SHCBP1, SHISAL1, SHMT1, SHMT2, SHROOM3, SIAH2, SIDT2, SIGMAR1, SIK2, SIPA1L2, SIX1, SIX4, SKP2, SLC12A2, SLC12A8, SLC13A3, SLC16A3, SLC16A4, SLC16A7, SLC17A5, SLC17A7, SLC19A2, SLC19A3, SLC1A3, SLC1A4, SLC1A5, SLC22A15, SLC22A3, SLC24A3, SLC25A1, SLC25A12, SLC25A14, SLC25A16, SLC25A28, SLC25A33, SLC25A35, SLC25A46, SLC25A51, SLC26A11, SLC27A3, SLC27A5, SLC29A1, SLC29A4, SLC2A3, SLC2A4, SLC2A4RG, SLC2A5, SLC2A6, SLC2A9, SLC35D1, SLC35E4, SLC35F5, SLC37A1, SLC37A2, SLC38A4, SLC38A5, SLC39A10, SLC39A14, SLC3A2, SLC40A1, SLC43A2, SLC43A3, SLC44A2, SLC45A1, SLC45A4, SLC4A11, SLC4A3, SLC4A8, SLC6A8, SLC6A9, SLC7A1, SLC7A11, SLC7A5, SLC7A7, SLC7A8, SLC9A7, SLC9A9, SLC9B1, SLCO2A1, SLIT2, SLIT3, SMAD6, SMAGP, SMARCD2, SMARCD3, SMIM10, SMIM29, SMIM43, SMO, SMOC1, SMOC2, SMOX, SMPDL3A, SMURF2, SMYD4, SNAPC1, SNRK, SNX10, SNX18, SNX9, SOCS1, SOCS3, SOCS5, SORBS1, SORBS2, SORCS2, SORT1, SOX13, SOX5, SOX9, SP110, SP4, SPAG4, SPAG5, SPATS2L, SPC24, SPDL1, SPEF2, SPINT2, SPOCD1, SPOCK2, SPON1, SPRN, SPRY4, SPTLC3, SRD5A3, SRGAP1, SRGN, SRPX, SS18L2, SSH2, SSH3, SST, ST3GAL4, ST3GAL5, ST3GAL6, ST6GALNAC3, STAB1, STAC, STAC3, STAG3, STAMBPL1, STAR, STARD10, STARD13, STARD8, STC2, STING1, STK17A, STK17B, STK3, STK32B, STK39, STMN3, STOM, STON1, STX11, STXBP6, SUCLG1, SUGCT, SUN2, SUOX, SUSD3, SUSD5, SUV39H1, SVEP1, SVIL, SYBU, SYDE2, SYN1, SYN2, SYNDIG1, SYNE1, SYNE2, SYNE3, SYNGR1, SYNJ2, SYNM, SYNPO, SYNPO2, SYP, SYPL2, SYT12, SYT15, SYTL3, SYTL4, TACC1, TACC2, TACSTD2, TAF5, TAF9B, TAGLN, TANGO6, TARS1, TARS2, TBL1X, TBX18, TBX19, TBX2, TBX5, TBXAS1, TCAF2, TCAIM, TCEA1, TCEAL1, TCEAL3, TCEAL4, TCEAL7, TCF19, TCF21, TCP11L2, TCTA, TDRKH, TEF, TENM2, TENT5B, TET1, TET2, TET3, TEX2, TEX30, TFPI2, TGFB1, TGFB2, TGFBR1, TGM1, THAP2, THAP5, THBD, THBS2, THBS4, THEM6, THSD4, TIAM1, TIGD7, TIMP3, TIMP4, TJP2, TK1, TLCD2, TLCD3A, TLE2, TLE6, TLL1, TLL2, TLN2, TLR3, TLR4, TM7SF2, TMBIM1, TMC4, TMEM100, TMEM102, TMEM107, TMEM117, TMEM119, TMEM120A, TMEM121, TMEM131L, TMEM132A, TMEM132B, TMEM132C, TMEM150C, TMEM158, TMEM164, TMEM170B, TMEM171, TMEM176B, TMEM192, TMEM229B, TMEM240, TMEM25, TMEM253, TMEM255A, TMEM267, TMEM268, TMEM37, TMEM38B, TMEM45A, TMEM53, TMEM59L, TMEM62, TMEM63A, TMEM64, TMEM86A, TMEM88, TMEM91, TMEM92, TMEM97, TMT1A, TMTC1, TNC, TNFAIP2, TNFAIP6, TNFAIP8, TNFRSF10D, TNFRSF12A, TNFRSF25, TNFSF10, TNFSF13, TNFSF4, TNFSF9, TNIK, TNMD, TNNT3, TNS2, TNS4, TNXB, TOB1, TOMM40L, TOP2A, TP53INP2, TPBG, TPD52L1, TPI1, TPRG1, TPST1, TPX2, TRAK2, TRARG1, TRERF1, TRH, TRHDE, TRIB1, TRIB2, TRIB3, TRIM35, TRIM39, TRIM52, TRIM67, TRIM7, TRIP13, TRMT10A, TRNP1, TRO, TROAP, TRPC6, TRPM4, TRPS1, TRPV1, TRPV2, TRPV3, TSC22D3, TSHZ2, TSHZ3, TSPAN11, TSPAN12, TSPAN14, TSPAN15, TSPAN2, TSPAN5, TTC7A, TTF2, TTPAL, TTYH3, TUBA4A, TUBB2B, TUBB3, TUBD1, TUFT1, TULP4, TXNDC5, TYW1B, TYW5, UBAP1L, UBASH3B, UBE2C, UBE2D4, UCHL1, UCN, UGCG, UGDH, ULK1, UNC13A, UNC13B, UNC13D, UNC5B, UNG, USP18, USP33, USP53, USP54, UTRN, UVRAG, VASH2, VAX2, VCL, VCPKMT, VDR, VEGFA, VEGFD, VIPR2, VIT, VKORC1L1, VLDLR, VMO1, VPS13C, VRK1, VSIG10, VSIG10L, VSIR, VSTM4, VWA1, WARS1, WASF3, WDFY2, WDR90, WNT2, WNT2B, WNT3, WNT4, WNT9A, XAF1, XBP1, XG, XPOT, XRCC3, YARS1, YJEFN3, YPEL4, YY2, ZBTB16, ZC3H12D, ZDHHC12, ZDHHC14, ZEB1, ZFHX2, ZFP36, ZFP36L2, ZFPM1, ZFPM2, ZHX2, ZHX3, ZMAT4, ZMYND15, ZNF100, ZNF107, ZNF117, ZNF124, ZNF14, ZNF250, ZNF267, ZNF281, ZNF292, ZNF350, ZNF426, ZNF438, ZNF460, ZNF461, ZNF469, ZNF521, ZNF555, ZNF559, ZNF567, ZNF569, ZNF608, ZNF610, ZNF627, ZNF667, ZNF684, ZNF69, ZNF701, ZNF763, ZNF773, ZNF853, ZNG1E, ZP3, ZSCAN2, ZSCAN31, ZSWIM4, ZSWIM5, ZWINT

Column: pone.0163318.s003.xlsx-Day_2_DEX_DEGs_Complete_List-DAY_2_Down-regulated_Gene_List_-_DEX
Genes (1042): AADAC, AARS1, ABCA10, ABCA8, ABCA9, ABCC9, ABHD8, ABL1, ACER2, ACKR3, ACKR4, ACVR2B, ADAM12, ADAM23, ADAMTS10, ADAMTS14, ADAMTS6, ADCY4, ADCY7, ADGRB2, ADGRD1, ADGRG1, ADM2, ADORA1, ADORA2B, ADRA2B, AFAP1, AFF2, AHR, AJUBA, AK4, AKR1B1, ALDH1A2, ALDH1L2, ALDH8A1, AMOT, AMZ1, ANGPTL2, ANGPTL4, ANKRD11, ANKRD29, ANKRD37, ANKZF1, ANO7, ANXA3, AP3B2, APBA2, APCDD1L, APLN, APLP1, ARAP3, ARHGAP20, ARHGAP26, ARHGAP28, ARHGAP32, ARHGAP33, ARHGAP4, ARHGEF2, ARK2C, ARL4C, ARL5B, ARRDC3, ARSI, ASAH2B, ASB1, ASNS, ASPHD2, ASS1, ATF4, ATF5, ATG9B, ATP2A3, ATP6V1E2, ATP7A, ATXN1, AVPI1, AXL, AZIN2, B4GALNT4, B4GALT1, BACH1, BACH2, BAG2, BCAT1, BCL3, BCL7A, BDKRB1, BDKRB2, BDNF, BEND7, BHLHE40, BICC1, BIN1, BLTP3A, BMF, BMP6, BMPER, BNC2, BNIP3, BPIFB4, BRCA2, BRINP1, BRPF3, BRSK1, BTBD19, C10orf90, C14orf132, C17orf100, C17orf107, C17orf58, C18orf32, C19orf38, C1GALT1, C9orf50, CA5B, CA9, CABLES2, CACNA2D2, CACNB4, CADM4, CAMK4, CAMKK1, CAMTA1, CAP2, CARHSP1, CARS1, CAVIN3, CAVIN4, CBARP, CBLN3, CCDC138, CCDC171, CCDC30, CCDC40, CCDC74A, CCDC74B, CCL11, CCL2, CCL28, CCN4, CCN5, CCPG1, CCSAP, CD14, CD55, CD70, CDH11, CDH2, CDH24, CDK14, CDKN1A, CEACAM19, CEBPG, CES4A, CFAP119, CFAP44, CFAP53, CFAP96, CFB, CFI, CH25H, CHAC1, CHDH, CHIC2, CHRD, CHRDL2, CHSY1, CIART, CIB2, CILP2, CIMAP1B, CLCF1, CLCN4, CLGN, CLIC3, CLIP1, CLMB, CLSTN3, CMKLR2, CMPK2, CNTN3, COL14A1, COL15A1, COL16A1, COL1A1, COL1A2, COL2A1, COL3A1, COL4A4, COL5A1, COL5A2, COL7A1, COLEC12, COLQ, CORO2B, COX19, COXFA4L2, CPA4, CPAMD8, CPE, CPXM1, CPXM2, CPZ, CRABP2, CRACD, CREB3L1, CREB5, CRY2, CSPG4, CSRNP1, CSRP2, CSTA, CTTNBP2, CTTNBP2NL, CTXN1, CXCL12, CXCL16, CXCL6, CYFIP2, CYP19A1, CYP24A1, DAAM1, DAB2, DAB2IP, DACT1, DAPK1, DBP, DCAF12L2, DCBLD1, DCHS1, DCHS2, DDIT3, DDIT4, DDIT4L, DENND1B, DENND5B, DENND6B, DHRS13, DHX32, DHX40, DIRAS3, DLG3, DLGAP1, DMGDH, DNAJC12, DNM1, DOK3, DPP4, DPYSL3, DPYSL4, DRAM1, DRC10, DRC3, DTNB, DTWD1, DXO, DYRK2, DZIP1L, E2F7, EBF4, ECEL1, ECM2, EDA2R, EEIG1, EFCAB11, EFEMP1, EFHC1, EGFL6, EGFL7, EGLN1, EGR2, EIF4EBP1, EIF4EBP3, ELFN1, ELL, ELMO3, ELN, ENO1, ENO2, ENOX1, ENPP2, EPHA2, EPHB2, EPHB3, EPHB4, EPS8L2, EPSTI1, ERG, ERN1, EVA1A, FAIM2, FAM107B, FAM110B, FAM162A, FAM167A, FAM171A2, FAM20A, FAM227A, FAM227B, FAM229A, FANK1, FBLN7, FBN1, FBXO25, FBXO36, FBXO44, FBXO5, FER1L6, FGF18, FGF2, FGF9, FHL2, FHOD3, FIBIN, FJX1, FLNC, FLRT1, FLRT2, FLRT3, FMNL1, FNDC1, FOXD1, FOXO3B, FOXO4, FOXP1, FOXQ1, FRMPD1, FRMPD4, FUT8, FZD2, FZD7, GAB2, GABRE, GADD45G, GALNT12, GALNT13, GALNT18, GAPDH, GARS1, GAS1, GAS7, GATA6, GDF10, GDF15, GDF6, GDNF, GDPD3, GEM, GFPT2, GJA1, GJC2, GJD3, GK, GLDN, GLI1, GLI3, GLT8D2, GNB3, GNPTAB, GOLGA8A, GOLGA8R, GPC2, GPC6, GPR146, GPR157, GPR158, GPR161, GPT2, GPX8, GRHL1, GRIA3, GRPEL2, GSDMB, GSTM3, GTF2IRD2B, GTPBP2, GXYLT2, H1-0, H2AC11, H2AC6, H2AC7, H2BC12, H2BC4, H2BC5, H4C12, H4C8, HAS2, HAUS7, HBEGF, HEG1, HERPUD1, HES1, HGF, HHAT, HIF1A, HILPDA, HINT3, HIVEP2, HMBOX1, HMCN1, HMOX1, HOMER1, HOMER2, HOXA3, HOXB3, HOXC4, HR, HRH1, HSPA13, HUNK, HYI, IARS1, ID2, IER3, IER5L, IFRD1, IFT22, IFT88, IGF1, IGF1R, IGF2, IGSF3, IL11, IL1R1, IL1RAP, IL20RB, IL21R, IL33, IL36R, IL4R, IL6, IL7, INA, INHBE, INSYN2A, INSYN2B, IPMK, IQCN, IRF1, IRF7, ISYNA1, ITGA11, ITGB3BP, ITGB4, ITIH5, JAM2, JMY, JUNB, KCNC3, KCND2, KCND3, KCNE3, KCNE4, KCNG1, KCNH1, KCNJ15, KCNK15, KCNK2, KCNMA1, KCNMB4, KCTD16, KDM3A, KDM5B, KDM6B, KIAA1549, KIAA1549L, KIAA1958, KIF26B, KIF27, KIFC3, KIRREL3, KLC4, KLF10, KLF11, KLF4, KLHDC7B, KLHL17, KLHL5, KRT18, KRT7, KRT8, KRT81, KSR1, LACC1, LAMA1, LAMB2, LANCL2, LARP6, LCNL1, LGI2, LGR4, LIF, LIMA1, LIMS1, LIN7B, LIPC, LIPG, LMO4, LOC102724428, LONP1, LOXL2, LOXL3, LPCAT2, LRP1, LRRC15, LRRC17, LRRC32, LRRC37A3, LRRC51, LRRC73, LRRC75B, LSP1, LTB4R2, LTBP2, LURAP1L, LXN, LZTFL1, MAGED2, MAIP1, MAMDC4, MAP1LC3C, MAP3K1, MAPK11, MAPK13, MAPK7, MAPK8IP1, MARCHF3, MARS1, MASP1, MB21D2, MBOAT7, MBTD1, MCF2L, MCM7, MDK, MEGF6, MEST, METRNL, MFAP2, MFAP4, MICAL2, MINAR1, MKX, MMP16, MMP2, MN1, MNMIP1, MOCOS, MOV10L1, MSANTD3, MSC, MTHFD1L, MTHFD2, MTUS1, MUC1, MXI1, MYL6B, MYO15A, MYO1B, MYOCD, MYOM2, N4BP2, NAALADL2, NAB1, NANOS3, NAV1, NBEA, NBPF1, NBPF10, NBPF11, NCALD, NCAM2, NCOR2, NDNF, NEDD4L, NEK11, NEK7, NEMP2, NFATC1, NFATC4, NGF, NHSL3, NIM1K, NINJ1, NKAIN1, NMB, NMI, NOD1, NPAS2, NPIPA5, NPIPB15, NPIPB2, NPY4R2, NR1D1, NR1D2, NR3C1, NRBF2, NREP, NRG1, NSD2, NT5DC2, NTM, NTN4, NTNG1, NTRK3, NXN, NXPH4, NYNRIN, OBSCN, OCIAD2, OGFOD2, OLFM2, OLFML1, OSBPL3, OSMR, OTUD1, P2RX6, P3H2, P4HA1, P4HA2, P4HA3, PACSIN2, PACSIN3, PAFAH1B3, PALM, PAMR1, PANX2, PAPOLG, PAQR5, PARP8, PARPBP, PCDH1, PCDHAC2, PCDHGB7, PCK2, PCMTD1, PCSK5, PCSK6, PDE4C, PDE7B, PDGFA, PDGFRL, PDK1, PDK3, PDZD4, PEAR1, PEG10, PELI1, PELI2, PER2, PER3, PFKFB4, PFKP, PGK1, PGM2L1, PHF21A, PHGDH, PI16, PIEZO2, PIK3R2, PIM1, PIP5KL1, PITPNM3, PITX2, PKIA, PKM, PLAT, PLAU, PLAUR, PLEKHG1, PLIN2, PLK3, PLOD2, PLSCR3, PLXNA1, PMAIP1, PMEPA1, PMS2, POC5, POLN, POPDC2, POSTN, POU6F1, PPFIA4, PPL, PPP1R36, PPP1R3C, PRAG1, PREX1, PRICKLE1, PRKCH, PRKG2, PRPH2, PRR15, PRR19, PRR29, PRSS12, PRSS27, PRSS53, PRTFDC1, PRTG, PRX, PSAT1, PSD, PSD3, PSG4, PSIP1, PTER, PTGES, PTGFRN, PTGIS, PTGS2, PTK7, PTP4A1, PTPN13, PTPRE, PTPRF, PTPRH, PTPRN, PTS, PTTG1IP, PURG, PVR, PXK, PYCR1, QPRT, RAB11FIP4, RAB27A, RAB33B, RAB36, RAB3B, RAB42, RAB43, RAET1G, RAI14, RAPGEFL1, RARA, RARRES1, RARRES2, RASD2, RASGRP1, RASSF5, RBM14-RBM4, RBM47, RBPMS2, RCC2, RDH10, RELB, RELL1, REN, RFLNB, RGS11, RHBDD2, RHCE, RHOF, RHOU, RHPN2, RIMS3, RIN3, RIPK3, RNASEK, RNF122, RNF180, RNF2, RNF212, RNF24, ROBO1, ROGDI, RORA, RPS6KA1, RPS6KA6, RSPH9, RTN4RL2, RTP4, RUNX1, RUNX1T1, RUNX2, RWDD2A, S100A10, S1PR1, SACK1G, SALL2, SALL4, SAMD14, SAXO4, SAXO6, SCAI, SCAMP5, SCG2, SCMH1, SCN8A, SCRG1, SEC14L2, SEL1L3, SEMA3C, SEMA3D, SEMA4D, SEMA5A, SEPTIN11, SEPTIN5, SEPTIN6, SERAC1, SERP2, SERPINE1, SERPINE2, SESN2, SFRP1, SFRP2, SFRP4, SGK1, SGPL1, SH2B2, SH2B3, SH2D4A, SH3TC1, SHANK1, SHANK2, SHB, SHC2, SHISAL1, SHMT2, SIAH2, SIPA1L2, SIX1, SIX4, SLC12A8, SLC13A3, SLC16A3, SLC1A3, SLC1A4, SLC1A5, SLC22A15, SLC22A3, SLC25A14, SLC26A11, SLC29A4, SLC2A3, SLC2A4RG, SLC2A5, SLC38A5, SLC39A10, SLC39A14, SLC3A2, SLC43A3, SLC4A3, SLC4A8, SLC6A8, SLC6A9, SLC7A1, SLC7A11, SLC7A5, SLC9A7, SLC9B1, SLIT2, SLIT3, SMO, SMOX, SMPDL3A, SMURF2, SNAPC1, SNX18, SNX9, SOCS3, SOCS5, SORCS2, SOX9, SP4, SPAG4, SPATS2L, SPDL1, SPEF2, SPOCK2, SPON1, SPRN, SRGAP1, SST, ST3GAL5, ST3GAL6, ST6GALNAC3, STAB1, STAC, STAG3, STAMBPL1, STARD10, STARD13, STC2, STK17A, STK32B, STMN3, STXBP6, SUSD3, SYBU, SYN1, SYNE1, SYNGR1, SYNJ2, SYNPO, SYT15, SYT15B, SYTL3, TACSTD2, TAF5, TARS1, TBL1X, TBX19, TBX5, TCAF2, TCEA1, TCEAL7, TCP11L2, TEF, TENM2, TET1, TET2, TET3, TEX30, TFPI2, TGFB1, TGFB2, TGFBR1, TGM1, THAP2, THAP5, THBD, THBS2, THBS4, TIAM1, TLCD3A, TLL1, TMEM121, TMEM131L, TMEM132A, TMEM176B, TMEM240, TMEM25, TMEM255A, TMEM267, TMEM268, TMEM88, TMEM91, TMEM92, TNFAIP2, TNFAIP6, TNFRSF10D, TNFRSF12A, TNFRSF25, TNFSF10, TNFSF9, TNIK, TNNT3, TNS4, TNXB, TPBG, TPD52L1, TPI1, TPST1, TRH, TRIB1, TRIB3, TRIM39, TRMT10A, TRO, TRPS1, TSHZ2, TSHZ3, TSPAN11, TSPAN2, TSPAN5, TTC7A, TTYH3, TUBA4A, TUBB2B, TUBB3, TUBD1, TUFT1, TULP4, TXNDC5, TYW1B, TYW5, UBAP1L, UCHL1, UCN, UGCG, ULK1, UNC13D, UNC5B, USP54, VASH2, VCPKMT, VDR, VEGFA, VIPR2, VLDLR, VMO1, VSTM4, VWA1, WARS1, WDFY2, WDR90, WNT2, WNT2B, WNT3, WNT4, WNT9A, XAF1, XBP1, XPOT, YARS1, YJEFN3, YPEL4, ZDHHC14, ZFPM1, ZFPM2, ZHX2, ZMAT4, ZMYND15, ZNF14, ZNF250, ZNF281, ZNF292, ZNF350, ZNF426, ZNF460, ZNF461, ZNF469, ZNF521, ZNF555, ZNF559, ZNF567, ZNF569, ZNF610, ZNF627, ZNF667, ZNF701, ZNF773, ZNF853, ZNG1E, ZP3, ZSCAN2, ZSCAN31, ZSWIM4, ZSWIM5
